Paper: PMC7241873
Source: Rummagene, which extracts columns of genes from supplementary tables. Genes are given as human symbols even where the study used another organism, and not in the table's order.

Column: v1.xml-Table_2-Gene
Genes (17): TGFA, CYP1B1, APBB1, SYNPO2, HIVEP3, PHB1, TET2, RAB25, LIG1, DPH1, PDGFRL, POLD1, LRIG1, PTPN13, PTPN23, NOTCH2, IL7R

Column: v1.xml-Table_3-Gene
Genes (14): RAB25, APBB1, PTPN13, PHB1, LRIG1, POLD1, PDGFRL, HIVEP3, DPH1, PTPN23, IL7R, TET2, TGFA, LIG1
